Paper: PMC5932278
Gene lists read by software from the paper's tables and supplementary files (Rummagene). Names were converted to human gene symbols, whatever the organism studied; row order is not kept.

Column: v1.xml-Table_1-NF-κB_target_genes
Genes (5): FASLG, VEGFC, PIM1, NFKBIZ, BRCA2
